Paper: PMC6440667
Source: Rummagene, which extracts columns of genes from supplementary tables. Genes are given as human symbols even where the study used another organism, and not in the table's order.

Column: gi-2018-16-4-e31.nxml--Overlapped_gene
Caption: SNP information was additionally input into model B. The SNP information is described in **Table 2**  Information on the SNPs used in the algorithmCETPAPOA5ZPR1MTNR1BGCKRABCA1C2orf16RNGTT
Genes (8): GCKR, CETP, SPATA31H1, ABCA1, RNGTT, MTNR1B, ZPR1, APOA5
